Paper: PMC3383666
Source: Rummagene, which extracts columns of genes from supplementary tables. Genes are given as human symbols even where the study used another organism, and not in the table's order.

Column: v1.xml-Table_1-Subfamily
Genes (42): CCL1 CCL11 CCL13 CCL14 CCL15 CCL16 CCL17 CCL18 CCL19 CCL2 CCL20 CCL21 CCL22 CCL23 CCL24 CCL25 CCL26 CCL27 CCL28 CCL3 CCL4 CCL5 CCL7 CCL8 CX3CL1 CXCL1 CXCL10 CXCL11 CXCL12 CXCL13 CXCL14 CXCL16 CXCL2 CXCL3 CXCL5 CXCL6 CXCL8 CXCL9 PF4 PPBP XCL1 XCL2

Column: v1.xml-Table_2-Receptor
Genes (20): ACKR3 ACKR4 CCR1 CCR10 CCR2 CCR3 CCR4 CCR5 CCR6 CCR7 CCR8 CCR9 CX3CR1 CXCR1 CXCR2 CXCR3 CXCR4 CXCR5 CXCR6 XCR1
